Gene lists read by software from the paper's tables and supplementary files (Rummagene). Names were converted to human gene symbols, whatever the organism studied; row order is not kept.

Genes (6): TSC22D3, MLXIPL, HNF4G, ZNF814, DDIT3, MAFA
Column: 41598_2024_Article_56830.nxml-Table_1-Gene_ID; 41598_2024_Article_56830.nxml-Table_1-Symbol

Genes (21): SPOCK1, THBS1, NRXN3, HSPA1B, HSPA1A, HSPA8, SEMA7A, VWF, ANKRD1, MATN2, CCN1, PSG4, CCN2, DKK1, CPA4, UPK3B, POLR1G, PCDH7, OLFML1, IGFN1, PRICKLE1
Column: 41598_2024_56830_MOESM1_ESM.pdf-0-Symbol

Genes (21): GPR78, FAM222A, PSAPL1, KLHDC7A, BMP4, PLEKHG4B, COBLL1, GPC5, TRIM54, TMED7-TICAM2, PSG5, PSG9, MDGA1, PIWIL3, ARHGDIB, CDH5, SPTB, RUBCNL, MYOCD, ZNF814, KCND3
Column: 41598_2024_56830_MOESM1_ESM.pdf-1-Symbol

Genes (21): CD101, AMIGO3, USH1C, PCK2, PSAT1, PGBD5, ITGB3, MAMDC2, CHAC1, TXNIP, DOK3, ASNS, DDIT4, CARS1, FZD10, PHGDH, RASGRP1, SESN2, CPA2, ADM2, CLSTN2
Column: 41598_2024_56830_MOESM1_ESM.pdf-2-Symbol

Genes (22): SPINK5, FAM167A, NOTCH3, DDIT3, MLXIPL, TRIM15, TRIM31, C14orf180, TSC22D3, KIF21B, TVP23A, INHBE, NUPR1, ADSS1, ECM2, GPT2, CACNA1H, CBS, PPFIA4, GPCPD1, PSPH, SMOC1
Column: 41598_2024_56830_MOESM1_ESM.pdf-3-Symbol

Genes (15): P4HA3, RASGEF1B, HCAR2, HCAR3, GAGE12D, VMAC, ADGRG3, IL20RB, GDPD1, MASP1, PRSS56, ARHGEF6, CPAMD8, ERFE, TENT5C
Column: 41598_2024_56830_MOESM1_ESM.pdf-4-Symbol

Genes (17): NT5M, CA9, ALPK1, SMC1B, PPP1R3G, GPR34, TTC39B, ARRDC3, ANGPTL4, RIMS3, CACNA1D, GARNL3, ULBP1, NRTN, DEPTOR, MAFA, IL1A
Column: 41598_2024_56830_MOESM1_ESM.pdf-5-Symbol

Paper: PMC10937657
